Paper: PMC9496253
Source: Rummagene, which extracts columns of genes from supplementary tables. Genes are given as human symbols even where the study used another organism, and not in the table's order.

Column: biomedicines-10-02192.nxml--Target
Caption: CD45RA, CD55, CD69, CD71, CD163, human leukocyte antigen (HLA-)ABC, and P2Y purinoceptor 2 (P2Y2) (**Table 1**)  Antibodies used for this studyCD11bCD11cCD14CD16bCD32CD45RACD55CD69CD71CD163HLA-ABCP2Y2
Genes (7): CD14, CD163, CD55, CD69, FCGR3B, P2RY2, TFRC
